Paper: PMC8315065
Source: Rummagene, which extracts columns of genes from supplementary tables. Genes are given as human symbols even where the study used another organism, and not in the table's order.

Column: thnov11p8008s2.xlsx-Table_S2-Unnamed_2
Caption: Supplementary tables  Click here for additional data file
Genes (723): A1BG, A2M, ABI3BP, ACAN, ACE, ACTB, ACTG2, ACTN1, ACTN4, ADA2, ADAMDEC1, ADAMTS13, ADAMTSL4, ADGRF5, ADGRG2, ADGRG6, ADGRL4, ADIPOQ, AFM, AGA, AGT, AHSG, AHSP, AK1, ALAD, ALB, ALCAM, ALDH1A1, ALDOA, ALDOB, ALDOC, ALPL, AMBP, AMH, AMY1A, ANG, ANGPTL3, ANK1, ANPEP, ANTXR1, ANTXR2, ANXA1, AOC3, APCS, APEH, APLP1, APLP2, APMAP, APOA1, APOA2, APOA4, APOB, APOC1, APOC2, APOC3, APOC4, APOD, APOE, APOF, APOH, APOL1, APOM, APP, ARHGDIB, ARMH4, ARPC4, ART3, ART4, ATF6B, ATP5F1A, ATRN, AXL, AZGP1, B2M, B3GNT2, B3GNT8, B4GALT1, B4GAT1, BASP1, BCAM, BCHE, BLMH, BLVRB, BOC, BPGM, BPNT2, BST1, BTD, C1QA, C1QB, C1QC, C1QTNF1, C1R, C1RL, C1S, C2, C3, C4A, C4B, C4BPA, C4BPB, C5, C6, C7, C8A, C8B, C8G, C9, CA1, CA2, CA3, CACNA2D1, CADM1, CALM1, CALML5, CALR, CALU, CAMP, CANT1, CAP1, CAPN2, CAST, CAT, CBLN4, CCDC126, CCL14, CCL5, CCN2, CD109, CD14, CD163, CD248, CD34, CD44, CD55, CD58, CD5L, CD6, CD84, CD93, CD99, CDH1, CDH11, CDH13, CDH2, CDH5, CDH6, CES1, CETP, CFB, CFD, CFH, CFHR1, CFHR2, CFHR3, CFHR4, CFHR5, CFI, CFL1, CFP, CHAD, CHGA, CHGB, CHL1, CILP2, CKM, CLEC3B, CLIC1, CLSTN1, CLU, CNDP1, CNTN1, CNTN3, CNTN4, COL11A2, COL12A1, COL15A1, COL18A1, COL1A1, COL1A2, COL2A1, COL3A1, COL5A1, COL5A2, COL6A1, COL6A3, COLEC10, COLEC11, COMP, CORO1A, CP, CPB2, CPN1, CPN2, CPQ, CR1, CR2, CRELD1, CRHBP, CRISP3, CRP, CRTAC1, CRYZ, CSF1R, CSPG4, CSPG5, CST3, CST6, CTBS, CTSD, CTSF, CTSL, CTSS, CTSZ, CYCS, DAG1, DBH, DBI, DCD, DDT, DEFA1, DKK3, DPEP2, DPP4, DPT, DSC1, DSC2, DSG2, ECM1, ECM2, EFEMP1, EFNB1, EGFR, EIF5A2, ENDOD1, ENG, ENO1, ENPEP, ENPP1, ENPP2, EPHA1, EPHA4, ERAP1, ERAP2, ESAM, EXT2, EXTL2, EZR, F10, F11, F12, F13A1, F13B, F2, F5, F7, F8, F9, FABP1, FABP5, FABP6, FAH, FAM20C, FAM3C, FAP, FBLN1, FBLN2, FBLN5, FBN1, FCGBP, FCGR3A, FCMR, FCN1, FCN2, FCN3, FCRL5, FETUB, FGA, FGB, FGFBP2, FGFR1, FGFR4, FGG, FGL1, FGL2, FHL1, FLG2, FLNA, FLT4, FN1, FOLR2, FRMPD1, FSTL1, FUCA1, FUCA2, GALNT2, GALNT5, GALNT7, GANAB, GAPDH, GC, GCLC, GDA, GDI2, GGH, GLIPR2, GLOD4, GLRX, GNPTG, GOLM1, GOT1, GP1BA, GP5, GP6, GPI, GPLD1, GPNMB, GPT, GPX3, GRN, GSN, GSR, GSS, GSTO1, GSTP1, GXYLT1, H6PD, HABP2, HAPLN1, HBA1, HBB, HBD, HBG1, HEG1, HGFAC, HLA-B, HLA-C, HMCN2, HP, HPR, HPX, HRG, HRNR, HSP90AA1, HSP90AB1, HSP90B1, HSPA1A, HSPA5, HSPA8, HSPG2, HYOU1, ICAM1, ICAM2, ICOSLG, IDS, IGDCC4, IGF1, IGF2, IGF2R, IGFALS, IGFBP1, IGFBP2, IGFBP3, IGFBP4, IGFBP5, IGFBP6, IGFBP7, IGLL5, IL18BP, IL1R2, IL1RAP, IL6R, IL6ST, ILK, INHBC, ISLR, ITGA11, ITGA2, ITGA2B, ITGA5, ITGAM, ITGB1, ITGB2, ITGB3, ITIH1, ITIH2, ITIH3, ITIH4, ITLN1, JCHAIN, JUP, KCTD12, KDM2A, KIT, KITLG, KLKB1, KNG1, KRT1, KRT10, KRT14, KRT16, KRT17, KRT2, KRT31, KRT5, KRT6A, KRT6B, KRT77, KRT9, KRTAP9-8, L1CAM, LAMA2, LAMB1, LAMC1, LAMP1, LAMP2, LBP, LCAT, LCN2, LCP1, LDHA, LDHB, LDLR, LGALS3BP, LGALSL, LILRA3, LILRB1, LILRB3, LILRB5, LMAN2, LPA, LRG1, LRP1, LRRC19, LSAMP, LTA4H, LTBP1, LTF, LUM, LYPD3, LYVE1, LYZ, MADCAM1, MAN1A1, MAN2A1, MANBA, MARCO, MASP1, MASP2, MB, MBL2, MCAM, MDH1, MEGF10, MEGF8, MEGF9, MEP1A, MERTK, MET, MGAT1, MGAT5, MGP, MINPP1, MMP2, MMP9, MMRN1, MPO, MRC1, MRC2, MSN, MST1, MYOC, NAGLU, NAGPA, NCAM1, NCAM2, NCAN, NEGR1, NELL2, NENF, NEO1, NID1, NID2, NME1, NME3, NOMO2, NOTCH1, NOTCH2, NOTCH3, NPC2, NPTX2, NPTXR, NRCAM, NRP1, NRP2, NTRK2, OAF, OGN, OIT3, OLFM1, OLFML3, OMD, ORM1, ORM2, OSMR, OSTM1, P4HB, PAM, PAPLN, PARK7, PCDH18, PCMT1, PCOLCE, PCSK9, PCYOX1, PDCD1LG2, PDGFD, PDGFRB, PDIA3, PDIA4, PEAR1, PEBP1, PEBP4, PEPD, PF4, PFN1, PGAM1, PGD, PGK1, PGLYRP2, PGM1, PI16, PIK3IP1, PIP, PKHD1L1, PKM, PLA2G15, PLA2G7, PLD4, PLEK, PLG, PLTP, PLXDC1, PLXDC2, PLXNB1, PLXNB2, PLXND1, PM20D1, PMEL, PMP2, PNP, PODXL, POMGNT1, PON1, PON3, POSTN, PPARD, PPBP, PPIA, PPIB, PPIC, PRCP, PRDX1, PRDX2, PRDX6, PRG2, PRG4, PRKCSH, PROC, PROCR, PROS1, PROZ, PRSS1, PSAP, PSMA1, PSMA2, PSMA5, PSMA6, PSMA7, PSMA8, PTGDS, PTK7, PTPRC, PTPRF, PTPRG, PTPRJ, PTPRM, PTPRS, PTPRZ1, PTTG1IP, PVR, PZP, QSOX1, RAB10, RAN, RAP1B, RARRES2, RASAL2, RBP4, RCN1, RECK, REG1A, REG3A, RELN, RNASE1, RNASE2, RNASE4, RNASET2, ROBO4, RPIA, RTN4RL2, S100A4, S100A8, S100A9, SAA2, SAA4, SBSN, SDK1, SDK2, SELENBP1, SELENOP, SELL, SELP, SEMA3F, SEMA4B, SEMA4D, SERPINA1, SERPINA10, SERPINA11, SERPINA2, SERPINA3, SERPINA4, SERPINA5, SERPINA6, SERPINA7, SERPINB1, SERPINC1, SERPIND1, SERPINE1, SERPINF1, SERPINF2, SERPING1, SFTPB, SH3BGRL, SH3BGRL3, SHBG, SIAE, SIGLEC5, SLC38A10, SLC38A6, SLC3A2, SLC4A1, SLPI, SMPDL3A, SOD1, SOD2, SOD3, SPARC, SPARCL1, SPP1, SPP2, SPTA1, SPTB, SRGN, SSC5D, SUN3, SUSD5, SVEP1, TAGLN2, TALDO1, TF, TFPI, TFRC, TGFB1, TGFBI, TGFBR3, TGOLN2, THBS1, THBS4, TIE1, TIMP1, TIMP2, TKT, TLN1, TMEM132C, TMSB4X, TNC, TNFRSF10C, TNFRSF21, TNN, TNXB, TPI1, TPM3, TPM4, TREML1, TRMU, TTR, TUBA1A, TUBA1B, TUBB2A, TXN, TXNRD1, UBA52, UBE2N, UMOD, VASN, VCAM1, VCAN, VCL, VCP, VNN1, VTN, VWF, WARS1, WDR1, WFDC2, XPNPEP2, XYLT2, YWHAE, YWHAG, YWHAH, YWHAZ, ZYX

Column: thnov11p8008s2.xlsx-Table_S4-Unnamed_1
Caption: Supplementary tables  Click here for additional data file
Genes (121): ACAN, ADAMDEC1, ADAMTS13, AK1, ALDH1A1, ANG, APEH, APLP1, APMAP, APOB, APP, ARMH4, B4GAT1, BLVRB, C4BPA, C4BPB, CA1, CA2, CADM1, CALU, CAMP, CAT, CCN2, CD109, CD34, CDH1, CDH11, CDH13, CDH2, CDH5, CFH, CKM, COLEC10, COLEC11, COMP, CPB2, CR1, CRTAC1, DAG1, DEFA1, DSC2, ECM1, ENO1, ENPP2, EPHA4, F11, F2, F9, FBLN1, FBLN5, FCN1, FCN2, FGA, FGB, FGG, FGL1, FSTL1, GAPDH, GP1BA, GP5, HP, HPR, IGFBP1, ITIH3, KLKB1, LCP1, LTBP1, LTF, MASP1, MGP, MMP2, MMP9, MPO, NID1, NME1, NPTXR, NRCAM, PARK7, PF4, PGK1, PKM, POSTN, PPBP, PRDX1, PRDX2, PRDX6, PROZ, PSAP, PSMA2, PTPRZ1, RAN, RNASE2, S100A4, S100A8, S100A9, SBSN, SELP, SERPINA5, SERPINC1, SERPINF2, SHBG, SLC4A1, SOD1, SPARC, SPARCL1, SPP2, SPTB, TFPI, TFRC, TGFB1, THBS4, TIMP1, TIMP2, TKT, TNC, TNXB, TREML1, TUBB2A, VCAN, VTN, YWHAE

Column: thnov11p8008s2.xlsx-Table_S6-Unnamed_1
Caption: Supplementary tables  Click here for additional data file
Genes (188): A2M, ABI3BP, ACTB, ACTN1, ADAMTS13, AFM, AHSG, AK1, ALDOA, AMBP, ANTXR1, APMAP, APOA1, APOA2, APOA4, APOC2, APOC4, APOF, APOH, APOL1, APOM, ARHGDIB, ART3, ATRN, AZGP1, B2M, BLVRB, C1QA, C1RL, C1S, C4B, C8G, C9, CA1, CALR, CAT, CD109, CD163, CDH1, CDH13, CETP, CFI, CFL1, CFP, CLEC3B, CLIC1, CLU, CNTN1, CPN1, CRISP3, CTSZ, DAG1, DBH, DPEP2, DPP4, ECM1, ENO1, F11, F13A1, F2, F9, FBLN1, FCN2, FETUB, FGA, FGB, FGG, FLNA, FLT4, FN1, GC, GDI2, GPLD1, GSN, GSS, GSTO1, HABP2, HBA1, HBB, HBD, HGFAC, HPR, HRG, HSP90B1, HSPA5, HSPA8, ICAM1, IGFALS, IGFBP3, IGFBP4, IL1RAP, INHBC, ITGA2B, ITIH1, ITIH2, ITIH3, JCHAIN, KLKB1, KRT1, KRT10, KRT9, LAMP1, LBP, LCAT, LCP1, LDHA, LDHB, LRG1, LTA4H, LUM, MADCAM1, MAN2A1, MASP2, MDH1, MEGF8, MINPP1, MMRN1, MRC1, MSN, MST1, NCAM1, NID1, ORM1, ORM2, P4HB, PARK7, PCYOX1, PDIA3, PF4, PFN1, PGK1, PI16, PKM, PLEK, PLTP, PLXNB1, PNP, PON1, PON3, PPBP, PPIA, PRDX2, PRDX6, PRG4, PRKCSH, PROC, PSMA6, PTPRF, PTPRG, PTPRJ, RBP4, RTN4RL2, S100A9, SAA2, SELENOP, SELL, SERPINA11, SERPINA3, SERPINA4, SERPINA5, SERPINA6, SERPINA7, SERPINB1, SERPINC1, SERPIND1, SERPINF2, SPARC, SRGN, TAGLN2, TALDO1, TF, TFRC, THBS1, THBS4, TIMP1, TKT, TLN1, TNC, TNXB, TPI1, TTR, UMOD, VCL, VWF, WDR1, YWHAE, YWHAG, YWHAZ

Column: thnov11p8008s2.xlsx-Table_S10-Unnamed_1
Caption: Supplementary tables  Click here for additional data file
Genes (44): ADAMTS13, AK1, APMAP, BLVRB, CA1, CAT, CD109, CDH1, CDH13, DAG1, ECM1, ENO1, F11, F2, F9, FBLN1, FCN2, FGA, FGB, FGG, HPR, ITIH3, KLKB1, LCP1, NID1, PARK7, PF4, PGK1, PKM, PPBP, PRDX2, PRDX6, S100A9, SERPINA5, SERPINC1, SERPINF2, SPARC, TFRC, THBS4, TIMP1, TKT, TNC, TNXB, YWHAE
